Paper: PMC10199255
Source: Rummagene, which extracts columns of genes from supplementary tables. Genes are given as human symbols even where the study used another organism, and not in the table's order.

Column: main.nxml--Gene; mmc1.docx-0-STATs
Caption: dataset. However, STAT5B mRNA was significantly lower in PC tissues in the Logsdon dataset (**Table 1**)  The significant changes of STAT expression in transcription level between different types of pancreatic cancer and normal pancreatic tissues (Oncomine Database)STAT1Pancreatic Adenocarci-nomaPancreatitisPancreatic Ductal Adeno-carcinoma EpitheliaPancreatic CarcinomaPancreatic Ductal Adeno-carcinomaSTAT2STAT3STAT4STAT5ASTAT5BSTAT6
Genes (7): STAT5A STAT5B STAT3 STAT1 STAT2 STAT6 STAT4
